Paper: PMC13629192
Gene lists read by software from the paper's tables and supplementary files (Rummagene). Names were converted to human gene symbols, whatever the organism studied; row order is not kept.

Column: mmc2.pdf-1-Gene
Genes (5): MLH1, SEC31A, TAGLN, DBR1, VCAN
